Paper: PMC9330219 (part 4 of 7)
Source: Rummagene, which extracts columns of genes from supplementary tables. Genes are given as human symbols even where the study used another organism, and not in the table's order.

Column: DataSheet2.xlsx-Table_S6-Unnamed_6
Caption: Click here for additional data file
Genes (2304): ICE1, CHAMP1, SBDS, MNX1, PCYT1A, ANK2, PHF10, UTP11, GNB2, SMO, SH3KBP1, EOGT, CUEDC2, POLR3G, FOXO3, PDK1, CEP170, UBE2D1, FIGNL1, MAPK1, LAMC1, PAQR7, SLC16A6, RBM25, STAU2, EIF2AK1, NUP37, GPI, EPRS1, TPP2, APPL2, ATXN7, PPIL3, ZNF618, GGT7, MCM4, DPH6, EPHA2, GBA1, COPS3, PRKDC, AIP, UFL1, CROT, SCP2, GNA11, NR2C1, CHD5, METTL14, SLX9, NLGN2, DEDD2, PSMC3, DUT, NHLRC2, CREB5, RBBP8, MED1, VLDLR, LRRFIP2, PSRC1, ZFR, RPL24, MKNK2, FBXW5, SNW1, ZNF449, DUSP6, SYNM, ENOSF1, ATP13A3, PPP2R1A, ZBTB40, GABPB2, ZNF205, NEMF, EFL1, PHKB, STAT3, HOMER2, UQCR11, UQCRH, BCLAF1, SNX10, SNRPD2, ENTPD7, NBPF8, SPRY4, GOLGB1, ESF1, USF1, HHIPL2, ALOXE3, PRDX5, RAB5C, MAP2K7, PFN2, TAF5L, ACTL6A, ESYT2, SFT2D2, LGALS3BP, ECM2, CWC22, CEP104, NDUFA2, EIF3E, FADS1, COX8A, SLC6A6, LTN1, TMEM181, ZDBF2, KIF18A, FBLN1, MGST1, COX7C, EIF3D, CSF1, RPL37, MYBL1, INSIG1, NINJ1, ACACA, RC3H1, TPR, GPHN, TTC19, ZNF71, RPL8, CAST, STX10, CLU, DNAJC5, CNPY3, TTK, YTHDC1, PLIN2, ITPA, TMOD3, RPL27A, ITGB1BP1, CCDC112, ANKRD18A, PSMB4, RALGAPB, CASC3, PSME2, ASPNAT, TNFAIP2, UNKL, HDHD3, SEC63, ADORA2B, CDC16, POP7, CREB3L2, DOCK5, COPS2, PMS1, VASP, SMG1, PDE12, SSBP3, SLC26A6, LSM10, RRP15, USP8, MRPL35, KIF23, CUEDC1, ADAMTS1, IL11RA, CAV1, NACC2, ASAP1, SLK, CDK5, APEH, CXCL2, ODC1, BIRC5, PLIN3, MFGE8, DEK, TBCK, MBTD1, KPNA4, BMAL2, HERPUD2, KCTD9, MALSU1, MBD2, IGFBP4, ARFGAP1, BHLHE40, MAP4, MRPL34, SREBF1, SERF2, TAF4B, ANKRD11, NAA38, NAMPT, SPTAN1, EPB41L2, PABPC1L, NIPBL, FAM216A, DPAGT1, DNASE1, ERP29, WTAP, GCNT2, PPL, CFAP97, USO1, CAVIN1, ITGA6, TRAPPC3, MTURN, SLU7, HSPBP1, STK17A, SERPINH1, CDCA2, NSRP1, NOP10, RBMXL1, RAB3GAP1, BLZF1, INPPL1, SMURF2, NOLC1, GMPPB, CCP110, CABIN1, IMMT, RPL35A, IMPACT, REPIN1, S100A6, KIF14, VIM, RPL13A, CCNA2, HDGF, EIF3M, HMGCR, SF3A3, MRPS21, HK2, CYB561A3, PARD3, AFDN, OAZ2, ENTPD5, TMEM160, ARID2, COX6A1, GLUD1, GUF1, HNF1B, PLEKHO1, ZMIZ2, RECQL, AK4, DBP, CCDC6, WASHC3, HSPD1, IMPA2, EDF1, P3H3, PRKCD, TNFRSF10D, KLF5, CSTF3, PANK1, ANKRD9, FERMT2, CDC42EP4, LDB1, NPIPB5, PRCP, TMUB2, ATG7, OGA, CHML, CUL4A, ZC3HAV1L, SLC35A5, PDCD6IP, QKI, UTP14A, APH1A, TROAP, CTNNA1, FKBP2, ABCC4, TSKU, DCAF16, SEPHS2, HPSE, KLHDC7A, HMG20B, MAP3K11, HSPE1, MSN, MPST, CYP1B1, MIS18BP1, PARVA, OBSCN, BNIP3, ID1, CCN1, MPC2, EGFR, DFFA, ITGA5, SNAP47, ZNF587B, TMEM40, RBM28, TPGS2, RPS12, DENR, FGD6, PLCD3, NAV3, ZBTB21, SNX9, FARSB, BBC3, EZR, MPHOSPH10, N4BP2, NXF1, PPIF, TRMT10C, CTSD, CD70, GOLGA2, MXI1, PWP2, ARRDC4, F2RL2, ANLN, RBBP6, RPL9, NUB1, TAPBP, MYL6B, KREMEN1, VPS36, PFDN6, APBB3, SHISA4, CLIP1, ZEB2, POLK, TPM4, GNPTAB, LANCL1, S1PR5, NOTCH3, ORC3, FAABTP, CENPB, PHF1, TMEM59, UBTD2, ACSL4, ATP5MF, EIF2S1, CEP68, ZNF513, CMIP, CD164, TMEM179B, DNAJC7, MED15, TMEM161A, CD2BP2, PDE4DIP, RAB11FIP2, RIOK2, IPO13, RNF40, BMS1, CARS1, DDX18, RBM26, EBPL, FBXO5, BABAM2, ZNF664, TLE1, SLC35F5, CEP290, PSAT1, PM20D2, PITPNM1, PADI1, PPRC1, SH3BP5L, HTRA2, SIM2, DMAC2, TBC1D17, BZW1, SLC31A1, ENTPD4, FSCN1, CNP, PCYOX1, MTLN, TRIR, HAVCR1, IL17RC, CLIP2, MAGEF1, HJURP, ELOA, DTL, SECISBP2, MAP4K2, CD44, PLEKHG4, TTF2, ASPHD1, CDIPT, GLS, ECE1, FNDC3B, MTX3, GABARAPL1, TOMM70, TCEAL3, B4GALNT4, ERRFI1, LRRC40, GMPR2, SLC19A1, SLBP, DPYSL2, THOC2, RAD9A, HSPA2, HPRT1, TRIM67, ZDHHC2, AURKAIP1, CEP120, TFG, SSNA1, BTBD1, THUMPD1, TGFBR1, SLC25A6, DDAH2, VPS9D1, SAC3D1, CEP95, PFKM, SBNO1, NUP214, SELENOW, POLR2A, PLD3, MBOAT7, PSMB5, RPLP1, FAM13B, SEC61G, EREG, MAP7D1, ZNF480, TMPO, EIF4A2, ERBIN, LYPLA1, IPO5, SNPH, ZMYND8, CBR1, GPRC5B, FRMD6, HSPB1, RNF141, IFI27L1, MTHFD2, CDK6, PPP2CA, BUB1, EPHB4, IL6ST, PPP1R14A, USP36, KAT7, MKRN2, NSDHL, UBA6, ATG101, RPS29, MARK4, RPS21, CYFIP1, NQO2, MAN2B1, LPIN1, LRATD2, RAB5A, LRRC45, SPTLC1, ABHD8, SOCS5, AOPEP, NUCLEOLIN, SLC25A1, DHFR, FGFR4, SPAG5, SGTB, PCNX2, SF3B3, SLC67A2, DNMBP, SSBP4, VPS37D, TPM1, PEPD, NPM1, APPL1, MT-ND1, ACSF2, DCAF17, SDAD1, RNPS1, RPL39, PLAA, AAMP, DAP3, HSD17B10, NOP9, RAP1GAP, GSE1, ENAH, PCED1A, S100A11, COMMD5, FGFR1, KMT2C, NHSL3, GPS2, POLG, C1orf198, TRIM16, CUL2, HAUS6, SYNPO, ULK2, LAGE3, CACHD1, NID2, RPL11, FAR1, RBL1, ST3GAL5, PDS5A, MICAL2, MMGT1, ARID3B, RAB3IL1, PGGHG, WDR43, TPM3, CYC1, KPTN, FCHO1, FANCL, PDCD2L, IQGAP1, ITPRIP, AASDHPPT, MTHFD1L, CNTNAP1, CTDSP2, ACSS2, FAM107B, CCAR1, MAP7D3, BNC1, CDC42BPB, DIDO1, ENC1, SLFN5, MLX, UTP20, OAS3, NMRAL1, ATP5MK, VASN, TOP1MT, RO60, SIPA1, KNL1, CCDC14, SPR, TECPR1, SP1, MYO5A, KIF11, TP53BP2, POMT1, NOTCH2, NFIB, TAP1, ADGRL1, CENPA, AEN, CEP152, ELF4, BRIX1, SOCS2, ATOH8, JMJD1C, CNTNAP3B, PHLPP1, TEDC2, CACNA1G, SEC31A, ARL6IP1, YWHAZ, PDCD10, ARPC3, PTPRF, PARK7, MRPL1, BICRAL, KLHL23, ME2, NCAPG, CIB2, CPSF1, CYB5R1, CYP51A1, SCPEP1, DYNC1LI1, DOHH, TLK1, SERTAD1, PLPPR2, EDA2R, TNFRSF1A, DIAPH2, PPP1CB, ASPM, PTMS, HLA-C, EP400, FAM89A, BUB3, SLC39A7, HYAL2, SLC30A1, TRIO, IFI35, TMEM87B, CHCHD1, MAP3K12, KREMEN2, CCDC85B, ORAI2, DSG2, VMA21, RABL6, PRR11, MBP, DNM1, NIFK, GLRX5, RIOX2, POLD3, UBE2M, IFI6, MYO10, FBXO44, PRKACA, ETS1, CASP7, EHMT2, HMCES, ELP3, PAN2, AMMECR1, BAD, PABPC1, PUS7, CDKN2C, PRKAA1, CD2AP, MAP3K20, HSD17B14, STMN1, DCBLD2, SEC61B, AFAP1, DMTF1, PHOSPHO1, DDAH1, SDC1, TMEM132A, CAPN5, SGK1, CHD1, CD38, AKT2, AR, PLCXD1, CTSV, MIB2, FZD2, RUMY1, ICMT, ESRRA, ACTG1, AMH, ECT2, NFE2L2, NGLY1, SBF2, CACTIN, TMEM33, MYC, SLCO1B3, TXN, PBXIP1, SUSD2, ARPC5L, PDLIM5, PITPNB, MTREX, ARSK, CTNNAL1, TMEM230, KANK2, XRN1, E2F4, THOC1, ETS2, NPR3, BLVRB, SELENOH, NR1D2, COPA, MRPL52, PTBP3, IGF2BP3, LRWD1, PHETA1, RBM5, POR, MYPOP, RPS27A, SMS, PHLDA1, AATF, NPC2, XPO7, CKAP5, RBM3, DDX60L, SRP72, HGS, NUP205, CEP192, PLEKHA1, STARD13, ZNF518A, TUBE1, TNFSF9, UBA2, TSPO, PTPN13, NHP2, UQCRQ, XRCC3, DHX37, QPCTL, EXOSC8, SH3PXD2A, EIF5A, VPS51, EPC2, DDX20, PLEKHA2, ANKRD36B, SLC16A3, UFM1, MGAT2, PHC3, LSR, MICB, CASTOR2, ENTREP3, LAMB2, DUSP5, SMC5, LCOR, AVPI1, YEATS4, PSMB8, RUNX1, CDCA7, TMEM109, SPC24, ASS1, CCDC88B, UQCC3, ATE1, EDN1, SRPK1, IGFBP6, IFT74, CORO2B, ORC5, PTPRD, SLC4A2, STX4, COL12A1, EIF2S3, TAF9B, H2AC6, DHCR24, AGPAT5, EID1, RPL41, SNX14, WWC1, AFF4, ADGRE1, RIPK4, RPS11, C1QBP, TBC1D8, MYO5B, PDSS1, G3BP1, MPLKIP, PUM1, GCC2, PPFIBP1, WBP4, PYURF, RAB5IF, GTPBP4, MAPK3, SRSF1, SEM1, ZBTB7B, EIF3CL, PDIA4, E2F6, ARHGAP35, TUBGCP3, CNOT10, PABPN1, ULK3, PAFAH1B2, USP10, SERPINE2, CCDC102A, NACC1, HEXIM1, MID1IP1, SLC27A5, PNPT1, STPG1, TFEB, SIRPB1, RLF, CANX, FYTTD1, SCD, PRPF40A, CENPF, ERI1, DIXDC1, RPS19, RARS1, CREM, AHCYL1, MIA3, KIF3C, OTUD6B, SOWAHD, IDH1, ACTR3, NOP56, RIF1, LTBP4, POLR2J, RPF2, MFSD12, WHRN, CD55, LPCAT2, MRPS10, KAZALD1, MYL6, COL6A1, CALR, RPL34, NR1H2, UTP6, LZTS2, HNRNPD, GTF3C3, UTP25, CPT1C, NCKAP5L, SLC2A12, RPS3, INHBB, CRTAP, TWF1, FLOT2, HEATR1, AIDA, SRGN, TRNP1, CEP55, CEBPG, SLC25A24, CTTN, BTF3L4, BMPER, PPP6R3, ERBB2, RPS25, FAT4, BTN3A3, PTPRS, MXD3, ACADVL, BAP1, LRP5, ETFA, TOB1, OGT, TPM2, NUP107, RAB3D, DDX5, KLF6, POLI, SPATA20, JUN, ELOF1, ABITRAM, MRPL43, SLC33A2, RGS19, GART, CDK2AP1, NR0B1, RRAGA, POT1, ARHGAP5, PDE10A, ITM2C, ATP11B, DDA1, WASF2, ECPAS, ID3, MT-CO3, FNBP1L, CXCL8, ULBP1, TADA2A, NDUFB8, TRIP13, CPEB2, SOX9, HECW1, USP53, CAMK2G, MSX1, CNTNAP3, UQCRB, CCDC59, SCARA3, CDK1, RNF181, RPL31, SLC2A1, FMNL2, BEX3, CNTNAP3C, NME3, SLC9B2, MCL1, TCF12, MITF, GAMT, HPCAL1, CHEK1, THAP3, B3GNT5, TMEM268, RMP64, BORCS6, NSD2, AHRR, SYNCRIP, EIF4H, FAM161A, TARS1, SF3B4, NDUFB3, SCRIB, THAP12, RB1, CEP135, KDM4B, MET, STARD8, SET, IFI27L2, PVR, SIRT1, RPS26, PA2G4, IKBKE, MEAF6, SRFBP1, PCID2, RFX3, PARP10, NOL11, DUSP1, PAM, CNNM2, SLC1A5, NMD3, SUFU, CEBPD, SPG11, XPO4, SMTN, SIVA1, LTBR, OTUD4, SLC38A1, NAT10, CD320, BAX, CRNKL1, LPCAT1, ATRX, SMG7, RGPD5, GDF15, SEC23IP, CCNG1, CCND3, PLP2, ASNS, CCDC12, MRRF, BAK1, PCGF5, NCOA4, IRS2, SIN3A, RPLP2, RELA, VRK1, XRCC5, USP1, CNOT9, DPM3, LATS1, MYO1E, RFWD3, UQCR10, SLC45A4, ANKRD27, LFNG, NEU1, RBFA, SOCS3, RHOBTB2, GPRC5C, TRIM14, RPS6KA1, OSBPL8, MRFAP1, NCAPH, EIF4G2, CSNK2A1, ARHGAP18, ASPH, FGF2, RPL36, XIAP, TBC1D10A, KLHDC3, CEP41, ITGB1, ZNF777, MRC2, ANXA6, H1-2, ATL2, MRPS18B, BTAF1, TEX264, GPX1, ZNF469, PRXL2A, GNB1L, RSL1D1, UTP4, STIM1, PHPT1, SIRT7, MORC4, TIMM8B, TMED5, RPL39L, RRM2, ABCA1, FBXO30, POLR3A, PRKD2, CALU, STYX, RAP1B, DCAF13, WARS1, SERTAD2, UACA, FAM219A, BCAP29, CBX6, TGS1, ERMARD, YBX3, THOP1, MZT2B, TWIST1, ZBED5, CYTH1, TXNRD2, RANBP2, ANXA2, TLE3, YWHAB, TTC7A, ZBED1, CADM4, MTRR, ANXA1, LRPPRC, MT-CO1, HSPA9, MYO9A, TXLNG, TRMT112, NRG1, POLE4, GALK1, NUP88, CAPNS1, ALKBH4, ACAT2, NIPSNAP2, STAC, NTPCR, ANXA3, AZIN1, FANCD2, METRN, NDUFAF8, SLC7A11, PPP1R15B, RRP12, RPS28, JAKMIP3, FDFT1, DCTN1, PSPC1, ABCB6, NEIL3, PIP4P1, PARP4, TUFT1, GNA13, PICALM, PSMB9, TLE5, MAT2A, PHGDH, TRIB1, HSP90AB1, SCAF11, CORO1C, COPRS, LAMTOR1, KEAP1, SNX8, CHD7, NLN, P4HA1, DUSP8, PALLD, RILPL2, RECQL4, MRPL51, GMIP, AIFM1, RILPL1, CTDSPL, HAPSTR1, PCDH7, HS1BP3, PTPA, FASTKD2, KCNAB2, ZGPAT, TRANK1, WDR3, LSS, NOP58, RPL37A, UBL5, LMNB2, DPYSL3, SFN, AIMP2, ZCCHC8, MUC13, PLCXD2, GLIPR1, SSB, DHCR7, HSBP1, VEZT, BIRC7, DDX21, COL4A2, VAPB, SNORC, TEDC1, RAB27B, DNAH5, GALNT13, PACSIN3, GCFC2, ZNF280C, RANBP17, PRDM4, VSIR, BAG3, RPS19BP1, GPC1, ATOX1, MASTL, UQCRC2, ZPR1, FLNB, ITGAE, SFXN5, PRDX3, KIAA2013, PTPRA, RC3H2, CCNY, ADAMTS6, ASXL1, COMMD4, RLIM, TMEM9, PSME3, DRAP1, PFDN5, SMARCC1, ICAM1, JUP, WNK1, LRRC58, KDM4C, KLF10, HMMR, ATP5F1E, STARD10, DCTN3, SAV1, MYO18A, ENDOV, CLPTM1, BRD7, SHMT1, RXRA, AP2B1, PLCB4, SMC2, FUBP1, SUPT16H, REPS1, SERPINE1, PLEKHH3, WDR48, PGAM5, CALM3, PCM1, MLF2, EPN1, KIAA0586, KIF4A, PSENEN, PGRMC2, ATAD2, LRPAP1, E2F1, TPD52L2, LRFN1, FADD, RIOK1, SORD, GTF2H3, AKT3, MORF4L1, CNPPD1, BASP1, NAA20, TAX1BP1, CGN, NEDD4, LARS1, UBTD1, FRK, GCNT3, MOB4, PTCD3, GALNT2, ACSS1, MTMR1, PSME3IP1, PRDX1, ZNF511, ABCE1, FCF1, B4GAT1, FOXC1, GLIS2, COX14, MYDGF, HNRNPU, PAK2, ATP9A, PLOD1, DNAJC10, ZRANB3, AGRN, MRPS26, SLC7A1, CSE1L, PPP1R12A, OST4, SRGAP1, PLXNB2, NUP43, LRRC8D, CDR2L, XPNPEP1, PTBP1, CITED4, CALCOCO2, RASA2, SPTLC2, NDC1, PGPEP1, LAMB3, FBXL19, APRT, ARMCX3, OPN3, NFKBIA, TSPAN9, TSEN15, VCL, JOSD2, USP47, SS18L2, U2AF2, CENPX, FAM222A, GPT2, ARHGAP31, HOXB13, TRIP11, BTG1, SOX12, BRAF, KIFC3, GTPBP10, WDR6, BCL10, SF3B1, ELOB, SLC1A4, CLDND1, ZBTB33, IPMK, PUM3, MAP4K3, SLC6A15, GAS2L1, ATP6AP1, PILRB, JCAD, PHF6, NDUFA1, NUDT14, IL1R1, ISCU, MRPL27, NUP153, MVB12A, UQCC2, SYT12, SPATS2L, PIBF1, CTBP2, SCRN2, TMBIM6, FSTL1, ADRB2, FANCI, SRM, H2BC11, NECAP2, SKA1, UBE2Q2, GNPNAT1, ATP5MC3, ZC3H13, NPTXR, PPHLN1, DKK1, ZBED8L, NDUFB1, IGFBP3, PTGES, IRAK1, SNX6, FSD1L, AGFG2, DUSP23, SPDYE3, MINK1, PIN1, RRN3, TNK2, RUFY2, OLFM1, SEC23B, GADD45A, RHOA, GRPEL2, BAZ1B, TRIAP1, FAM135A, NDUFB2, CFLAR, C5orf22, BUD31, LAMTOR4, SDE2, AMPD3, CACNG8, SLC16A9, PRRC2C, MVP, TOMM20, SCRN1, BLTP3A, SERTAD3, ITGB5, FRA10AC1, PYGL, TASOR2, ZNF462, ATXN7L3, MTA2, ACOT9, SPEN, ABHD3, DENND4A, TMEM37, COL7A1, GYS1, MICOS13, SRC, PPIL4, ZFP36L1, RPS15A, TNRC6B, UTP15, UBE2Z, COASY, POGZ, MKI67, GNL2, FAM162A, CSNK2A3, POLR3C, GNAI3, ARL4C, USP25, COL18A1, ERBB3, MT1E, GMPS, SENP3, ATAD1, NARS1, UPK3B, THUMPD3, ADAMTS15, STK26, CPTP, DYNC1I2, SLC41A2, SLC61A1, GSPT1, PLEKHA6, GSN, COBLL1, PAICS, NUDT16, OXSR1, RBM14, CCDC91, GSK3B, TRIT1, POLR2F, RARG, TRERF1, TOP2B, ERH, TMEM69, TSEN34, CLIC4, RELB, IRF3, NXPE3, WSB1, TSPAN15, EIF3A, CKAP2L, DCAF4, TMEM106C, SNX5, RANBP6, SNRPB, TMED9, MAP4K5, MAP2K2, AKT1S1, NUP188, PIK3C2B, TRIM3, DHX40, H1-0, TRPM7, SCO1, UBXN1, PXK, TES, U2SURP, APLP1, APLN, XBP1, PRNP, CXCL3, COPB1, RSPO3, MTR, PSMC1, ZNF219, RSL24D1, HS6ST1, CD63, OLFML2B, KDM3A, MTERF3, LITAF, CD274, NT5C3A, TNKS, TMEM43, NBR1, IFT80, C8orf82, H3-3A, AP1M2, TRMT6, COA6, TIMM13, NIBAN1, ATP5IF1, TARBP2, EIF5B, SUCO, PSMC5, XPO5, TJP1, LBR, IQGAP3, SCAF8, RPS27L, DDR1, ACOT2, LY6K, CBX4, PIDD1, ZNF770, ACTB, SNTA1, EPB41L1, NUP50, MAMLD1, MAP1B, FZD6, IER5L, BCL3, TRIM25, TIPARP, SZRD1, CALM2, DOLPP1, DDRGK1, AKR1B1, PHTF1, PHLDA3, EPG5, SUN2, TUBG1, EGLN1, MAP2K3, ORMDL3, UBE2S, RPRD2, EPS8L2, DNTTIP2, MVK, ERO1A, ST6GAL1, TRMT2A, SSR3, PPIA, UBAP2L, PDLIM2, FNBP4, MMP2, TSC22D4, ZFYVE27, TFPI, NEXN, LIPA, RHOV, PEX6, PNKP, CYP27B1, SEH1L, SRSF9, PGRMC1, CAMSAP2, CHST12, SHOC2, MDM4, SNN, ALAD, NHERF2, HDGFL2, N4BP2L2, ST7, MLEC, ELFN2, LPP, TXNDC17, MIX23, ROMO1, VGF, KLF13, DUSP4, AKAP1, DDX54, MRPS15, MRPS12, IBTK, NRAS, EPS15, AHNAK, ZMYND11, NT5E, SMCHD1, NUP58, NOL8, PACS1, PHLDB3, UBAP2, MRPS34, SPAG9, EGFL7, ALMS1, CHSY1, PROSER2, MT-ND4L, GREM1, MYADM, ZNF488, TXNDC11, BICD2, ARHGAP29, HSPA1A, IL22RA1, NDUFB7, VPS35, AKR1B15, GPRC5A, TTLL4, CCNL1, CKAP2, IPO7, RNF138, DNAAF9, LRP10, DDX24, IFT38, LLGL2, SMC4, DIAPH3, RFC1, SH3D19, OGFRL1, ARCN1, RAD18, ATRN, COX6B1, MSMO1, OGFOD3, UNC45A, FDPS, AP3B1, ADK, PGP, SRSF11, INA, NR2F6, CYP4V2, RPL4, PRKRIP1, PSMG1, DIS3, MSC, GXYLT1, IARS1, SKIC2, CRYBG3, NAT14, REXO5, CTSL, C1R, PMVK, NUP155, DESI1, EIF2A, RPL36AL, RASSF7, AHCTF1, NME4, MKLN1, NUDT3, HSPA13, VAMP3, SUPT3H, KLHL9, TIMM17A, RASA1, TBX18, ZNF146, ATIC, ZRANB2, PANK2, ALDH3A1, ZNF292, SLC25A3, ZNF787, POFUT4, GPCPD1, NDUFC1, TMEM81, POM121C, SERPINB8, BRCA2, NDRG1, LAMA5, CDKN1A, PRAME, SPACA6, REV3L, SPINT2, EVA1B, ABL2, SIRPA, CNN2, NEDD8, KIRREL3, FOXN2, PITPNA, CDV3, NRARP, FADS2, CD82, HMGCS1, STK11, PAFAH1B3, SLC26A11, ZNFX1, POLR2E, PLK2, ZNF638, ZNF800, CCDC28B, UPF2, TCP1, RAB6A, STYXL1, TIMM10, CAPRIN1, CD99L2, CCDC85C, PIN4, EIF5AL1, LYPLA2, PCK2, LRRC8B, MICA, YTHDF2, SHB, TRIML2, SPRYD4, SON, HNRNPA0, DENND5A, CRIM1, DDX6, FKBP8, ODF2, ARHGAP27, AARS1, NOL10, KIF20B, PRMT5, STK16, DNAJC2, CENPE, RASAL2, F8A1, KLHL12, RPL7L1, TKT, TTL, FDXR, SKA3, ABRAXAS2, HEG1, TNS3, PLAAT3, SVEP1, RFX5, GNG12, MAP9, RNMT, PLK4, POLR1B, OGFR, UHRF2, TGFB1, ECSIT, SLC25A37, RSKR, CPM, PHLDB2, SMC3, CXXC5, MLLT3, PTAR1, MRPL41, SAMD4A, RHBDL3, STK36, GNAQ, RNF7, SMARCA2, H2BC12, FEZ2, CREB1, NIBAN2, MRPS35, CEBPB, SCFD1, RPS9, FOXJ3, RPAIN, HTATIP2, SINHCAF, EXOSC9, DUSP7, OCIAD1, ZNF428, FHL3, UBLCP1, SLC30A7, SRRM1, LARP6, TRAF7, HCFC1R1, TRAF4, SEL1L3, BNIP2, FASN, TCEAL4, DSP, SHTN1, MRPL12, PRSS23, UAP1, WBP2, ZKSCAN1, AXL, TYSND1, SMARCA5, GNG11, CHD3, HAUS3, SGMS2, DDX52, SOD1, ATP2B4, CCDC88A, MRPL14, TMED3, ZCCHC7, DOCK7, PCNX4, NOC3L, WDR36, CNOT4, MAPKBP1, SOX18, UAP1L1, USP45, CKS2, EIF5A2, TP53I3, C19orf47, ODR4, ZDHHC18, RND3, ARFGEF3, RRBP1, IFIT1, MRPL28, LSM6, NUP98, DTYMK, RNFT2, ILRUN, SEMA7A, AKAP9, SH2B1, TUSC2, SF3A1, ZNF185, ERI3, BNIP3L, ATP6V1A, LGALS1, ZNF75A, NBN, SLC38A12, DMPK, CTDSPL2, MAPK1IP1L, TPX2, LGR4, SAPCD2, BDP1, RGMB, HAS3, MOK, CEMIP2, SMC6, SNRNP70, ZNF644, BCOR, PNPLA6, GLTP, SMAD6, DNAJB1, EHD3, GOLT1B, SLC29A4, SEMA6B, CENPU, MIOS, FKBPL, EXOSC10, WDR35, CYB5A, ARHGEF28, DICER1, SH2D4A, ANTXR1, TAF1, LRRFIP1, MCTS1, PAWR, IGF2BP2, B4GALT1, ALDH18A1, PSMA7, BARD1, B4GALNT1, CSGALNACT2, PKN2, EEA1, DNPH1, RHBDD2, COX17, FEN1, EIF3J, TNFAIP1, LRRC8C, KRT10, RRM1, COX5B, LZTR1, SGK2, TCEA1, NEK7, RIOK3, SLTM, RTF2, KDM1B, IFITM3, CBLL1, NUP54, EBP, TUBA1A, ACBD6, POP1, FERMT1, NDUFV1, CTTNBP2NL, ARFRP1, TPRA1, CHTF18, TMEM209, RANGAP1, TRAF1, GSDMD, EFR3A, VRK2, TSR1, CCBE1, XPOT, NUDT1, SLCO2B1, PNKD, LAMP2, MAK16, CEP57, GABPB1, PDAP1, EHBP1L1, ELF3, NUS1, CDC14B, FBXO2, CYBA, LPCAT4, RUSC1, PPP1R9B, MT-CYB, CDK17, THOC5, LARP7, CYB561, MCRIP1, IL6R, SIGIRR, TMEM141, IRS1, ABHD17A, GADD45GIP1, MVD, KLF3, ZNF316, SLC2A6, RNF145, CFL1, LASP1, DDX10, DOCK6, CAPN1, POLR2L, ELK3, SERPINB1, RCC1L, TXNDC12, POLR3H, ZNF160, EFNA1, RHBDL1, APP, NEDD4L, SRSF6, RPS20, IQCB1, WDR1, TOMM7, SLC2A4RG, MBD3, HBEGF, SACS, RASSF2, BCAT1, NDC80, RCC2, NRSN2, UHMK1, R3HDM2, GET4, GPATCH2L, CEBPZ, YIF1B, ANXA11, HINT1, TUG1, TMA16, COG5, ATP6V0B, PI4KB, DARS1, RAB26, MEA1, SGPL1, GPRIN2, MORC3, ALDH3B1, DIAPH1, THRA, DBI, DPP7, CD37, BAZ1A, ATF4, HGH1, SH3TC1, NT5C3B, CD59, TNPO1, KIAA0930, INTS7, STAG2, ELF1, TUBA4A, LNPEP, RAB1A, H4C9, LARP4, FLCN, GRB10, LDLR, SLC9A7, WDR75, GOT1, PGM1, OLFM2, TAF9, FBXO45, ARRDC3, NXN, OLA1, PREB, DOCK4, ZNF655, MT2A, AP3M1, MSRB1, LOXL2, DARS2, KSR1, HMGA2, TUBA1C, EXOC1, NCF2, ZNF142, PSMB6, KARS1, THBS1, WFS1, WDR4, CSNK1G2, CAPZA1, PDCL, VAV3, TOMM34, GALNT9, EXPH5, ATP5F1A, TTYH3, POU2F1, UQCC5, MZT2A, KIAA1549L, VAT1, H2AJ, LEMD2, KRT7, HOMER3, CD24, RBMS1, CENPT, RAB24, GPBP1L1, PSMF1, SCAND1, FUS, EML3, RB1CC1, RAB29, IRF2BPL, HNRNPAB, PSMD3, QSER1, KIFAP3, DKK3, PPM1H, GLO1, NOB1, TAOK1, PLOD2, SETX, DDX50, PRKAA2, TFCP2, CCT2, UROD, PPP4C, MYO1B, TGFBR2, ADPRHL1, PLAUR, KLF7, DDB2, BRCA1, ERF, ID2, CASP2, CLOCK, NAA15, PARN, IGSF8, BAHCC1, ATAD5, TGFBR3, MAN2A1, GDI2, ANK1, NPAT, DNAJC22, PLPBP, SPINDOC, BIN1, TRIM33, ARHGEF16, RDH10, GEN1, NHS, RPS6KA4, USP15, GCSH, MARCKS, OSBPL9
